Source: Rummagene, which extracts columns of genes from supplementary tables. Genes are given as human symbols even where the study used another organism, and not in the table's order.

Genes (1350): AAK1 AATF ABCC1 ABCC3 ABCF1 ABI1 ABL2 ABLIM1 ABRAXAS2 ACAP2 ACBD5 ACD ACIN1 ACLY ACSS2 ADAM9 ADD1 ADD3 ADGRF5 ADGRG1 ADGRG6 ADISSP ADNP ADRB1 AFDN AFF4 AGFG1 AGGF1 AHCTF1 AHCYL1 AHDC1 AHNAK AIFM1 AKAP13 AKAP17A AKAP8 AKAP8L AKT1 AKT1S1 ALG3 ALKBH5 ALPK3 ALS2 AMOTL2 ANK3 ANKHD1 ANKRD12 ANKRD13D ANKRD17 ANKS1A ANP32B APC API5 APTX ARAF ARFGAP1 ARFGEF2 ARFGEF3 ARGLU1 ARHGAP12 ARHGAP21 ARHGAP24 ARHGAP35 ARHGAP5 ARHGEF11 ARHGEF16 ARHGEF18 ARHGEF2 ARHGEF26 ARID1A ARID3A ARID4B ARK2N ARMCX3 ARVCF ASAP1 ASXL2 ATAD1 ATAD2B ATAT1 ATF2 ATF7 ATG2B ATG9A ATL1 ATN1 ATP2B1 ATP5F1B ATP7A ATRX ATXN1 ATXN2 ATXN2L ATXN7L3 AXIN1 BAG3 BAG6 BAHD1 BAIAP2L1 BANF1 BAZ1B BAZ2A BBLN BCAM BCKDHA BCL3 BCL7B BCL7C BCL9L BCLAF1 BCLAF3 BCOR BCR BICD2 BIN1 BLOC1S3 BLTP1 BLTP3A BMF BMP2K BMS1 BOD1L1 BOP1 BRAF BRD1 BRD2 BRD3 BRPF3 BRWD1 BRWD3 BTAF1 BTN2A2 BUD13 BYSL BZW1 C11orf96 C1orf116 C1orf35 C2CD5 C6orf132 C6orf47 C9orf78 CAAP1 CABLES1 CACTIN CADPS2 CAMKK2 CAMSAP3 CANX CARHSP1 CASC3 CASKIN2 CASZ1 CBARP CBX3 CBX5 CCAR1 CCAR2 CCDC12 CCDC25 CCDC6 CCDC61 CCDC86 CCDC88C CCDC9 CCDC97 CCND3 CCNK CCNL1 CCNT2 CD2AP CDC23 CDC42BPA CDC42EP3 CDC42EP4 CDC5L CDC7 CDK1 CDK11A CDK11B CDK12 CDK13 CDK7 CDKN2AIP CDS1 CELSR1 CENPA CENPB CENPU CEP131 CEP170 CEP170B CEP350 CEP43 CEP55 CEP68 CERS4 CFL1 CFL2 CGN CGNL1 CHAF1A CHAMP1 CHD1 CHD2 CHD3 CHD4 CHD8 CHERP CHFR CHRAC1 CIC CILK1 CIRBP CIRSR CLASP1 CLASRP CLDN18 CLDN3 CLDN4 CLDN6 CLDN7 CLDN9 CLEC16A CLIC6 CLINT1 CLIP1 CLK1 CLK2 CLK3 CLN3 CLNS1A CLSTN3 CMTR1 CNKSR1 CNNM3 CNOT12 COBLL1 COG3 COIL CPD CPEB4 CPSF2 CPSF4 CPSF7 CRACD CREBBP CSNK1D CTNNA1 CTNNB1 CTNND1 CTPS1 CTPS2 CTR9 CTTN CTU2 CUEDC1 CUX1 CWC22 CWC25 CXADR CYB561 DAPK1 DAXX DBN1 DCAF5 DCAF6 DCAF8 DCBLD2 DCK DCLK1 DCP1A DCP1B DDA1 DDB2 DDX10 DDX17 DDX20 DDX21 DDX23 DDX41 DDX42 DDX46 DDX5 DDX50 DDX51 DDX54 DEK DENND1A DENND4C DGCR8 DHX16 DHX34 DHX57 DHX9 DIDO1 DIP2B DKC1 DLC1 DLGAP4 DMAP1 DMTN DNAJB2 DNAJC1 DNAJC17 DNPH1 DNTTIP2 DOCK11 DOCK6 DOCK7 DOT1L DPF2 DPM1 DPYSL2 DSP DSTN DSTYK DTD1 DTNBP1 DUOX1 DUS3L DVL1 DVL2 DVL3 DYNC1I2 DYNC1LI1 DYRK1A EAF1 EAPP EDC3 EDC4 EEA1 EEF1D EEF2 EEF2K EFR3A EHBP1 EIF1AD EIF2AK3 EIF2S2 EIF3B EIF3C EIF3D EIF3J EIF4B EIF4EBP2 EIF4G1 EIF4G3 EIF5 EIF5B ELF1 ELOA EMD EML3 EML4 EMSY ENSA EP300 EPB41L1 EPB41L3 EPB41L4A EPC1 EPHA2 EPN1 EPN2 EPS15L1 EPS8 EPS8L2 ERBB2 ERBIN ERC1 ERCC5 ERCC6 ERCC6L2 ESF1 ESRRA ESYT2 ETV6 EVC EVI5 EVPL EXOC1 F11R FAM110A FAM133B FAM13A FAM169A FAM177A1 FAM219A FAM53C FAM76A FARP1 FBXW9 FCHO2 FIP1L1 FKBP15 FLCN FNBP1L FNDC3A FNIP1 FOXA1 FOXC1 FOXJ2 FOXK1 FOXK2 FOXN3 FRMD8 FRY FTH1 FUBP1 FUBP3 FURIN FXR1 FXR2 FZD3 FZD6 G3BP1 GAB1 GAK GAPVD1 GATAD2A GATAD2B GBF1 GCFC2 GIGYF2 GIT1 GJA1 GLCCI1 GLYR1 GMIP GNL1 GOLGA1 GORASP2 GPALPP1 GPATCH1 GPATCH2L GPATCH4 GPATCH8 GPBP1 GPN1 GPR39 GPRC5C GPRIN2 GPSM1 GRAMD4 GRIPAP1 GSE1 GSK3A GTF2F1 GTF3C1 GTF3C4 GTPBP1 GTPBP4 GYS1 H1-0 H1-3 H1-4 H1-5 H2AX HACD3 HCFC1 HDAC1 HDAC2 HDAC7 HDGF HDGFL2 HEATR6 HECTD1 HERC1 HERC2 HEXIM1 HEXIM2 HIGD1A HIRA HIRIP3 HLA-A HLCS HLTF HMGA1 HMGA2 HMGN1 HMGN3 HNF1B HNRNPA1 HNRNPA2B1 HNRNPA3 HNRNPC HNRNPD HNRNPH1 HNRNPK HNRNPLL HNRNPU HNRNPUL2 HOPX HPS5 HSF1 HSP90AB1 HSPB1 HTATSF1 HTT HUWE1 IFT46 IGF1R IGF2BP1 IGF2BP2 IGF2BP3 IGF2R IL1RAP ILF2 ILF3 INCENP INO80D INTS3 IRF2BP1 IRF2BP2 IRF2BPL IRS1 IRS2 IRX2 ITGB1BP1 ITPR3 ITPRID2 ITSN2 IVNS1ABP IWS1 JMJD1C JPH1 JRKL JUNB KANSL3 KAT5 KAT6A KAT7 KAT8 KCTD1 KDF1 KDM1A KDM2A KDM2B KDM3B KDM4A KDM6A KHSRP KIAA0232 KIAA0753 KIAA1191 KIAA1671 KIDINS220 KIF1A KIF1C KIF21A KIF23 KLC1 KLF12 KLF3 KLHDC4 KLRG2 KMT2A KMT2B KMT2C KMT2D KRI1 KRT18 KTN1 LARP1 LARP1B LARP4B LARP7 LASP1 LBR LCA5 LDB1 LEMD2 LEMD3 LEO1 LIG1 LIG3 LIMA1 LIMCH1 LIN37 LLGL2 LMNA LMNB1 LMNB2 LMO7 LPIN2 LRATD2 LRCH4 LRP12 LRP2 LRP4 LRTM3 LRWD1 LSM14A LSR LUC7L2 LUC7L3 LYN LZTS2 MACC1 MACF1 MACO1 MACROH2A1 MAGED2 MAGI3 MAP1A MAP1B MAP1S MAP2 MAP3K2 MAP3K4 MAP3K7 MAP4 MAP4K4 MAP4K5 MAP7D1 MAPK1 MAPK1IP1L MAPK3 MARCKSL1 MARK3 MARVELD2 MAST2 MAST3 MAST4 MATR3 MAX MB21D2 MBD1 MBD2 MCF2L MCM2 MCM3 MCM3AP MCOLN1 MCRIP1 MCRIP2 MDC1 MECOM MED1 MED14 MEF2A MEPCE MET MEX3C MEX3D MFAP1 MFF MIA2 MIDEAS MISP MLLT1 MLLT10 MLLT6 MLPH MLXIP MORC2 MPHOSPH10 MPHOSPH8 MPP2 MPRIP MPZL2 MRE11 MRPS16 MSANTD2 MSH6 MSL3 MSN MTFR1L MTSS2 MTUS1 MUC1 MVP MYC MYEF2 MYH10 MYH9 MYL12A MYO18A MYO9B NAA38 NAB2 NACA NACC1 NAGK NBAS NBEAL2 NCBP3 NCOA5 NCOA7 NCOR1 NCOR2 NDRG1 NECTIN1 NEDD4L NELFE NFIB NFXL1 NHSL1 NHSL3 NIBAN1 NIBAN2 NIPBL NKAP NKAPD1 NKTR NKX2-1 NMD3 NOC2L NOL8 NOLC1 NOP56 NOP58 NPM1 NPY5R NR2F6 NRBP1 NRDC NRK NSD3 NSMCE4A NSRP1 NSUN2 NUCKS1 NUCLEOLIN NUDT5 NUFIP2 NUMA1 NUP153 NUP188 NUP214 NUP88 NUP98 OCLN ODF2 OSBP OSBPL11 OSBPL8 OSTF1 OSTM1 OTUD4 OTUD5 OTUD7B OVOL2 OXR1 PA2G4 PABIR1 PABIR2 PACS1 PACS2 PACSIN3 PAF1 PAK1 PAK2 PAK4 PAK6 PALLD PALM2AKAP2 PANK2 PARD3B PARG PARVA PATJ PATL1 PAXBP1 PBRM1 PBXIP1 PCDH1 PCF11 PCM1 PCNP PCNX3 PCYT1A PDAP1 PDCD4 PDCD5 PDCL PDE3B PDE4B PDHA1 PDLIM2 PDS5A PDS5B PDXDC1 PDZD8 PFKFB2 PGRMC1 PHACTR4 PHC2 PHC3 PHF10 PHF12 PHF14 PHF2 PHF3 PHF8 PHIP PHKB PHLDB1 PHRF1 PI4K2A PI4K2B PI4KA PI4KB PIAS1 PITPNM3 PKP2 PKP3 PKP4 PLEC PLEKHA7 PLEKHF2 PLEKHG1 PLEKHG2 PLEKHG3 PLXNA4 PLXNB2 PML PNISR PNKP PNN POGZ POLD3 POLR1F POLR2A POLR2M POLR3C POLR3E POM121 POM121C PPAN PPFIA1 PPFIBP2 PPHLN1 PPIG PPIP5K2 PPP1R11 PPP1R12A PPP1R13L PPP1R2 PPP1R37 PPP1R3D PPP1R7 PPP1R9A PPP2R5A PPP2R5D PPP2R5E PPP4R1 PPP4R3A PPP6R3 PRCC PRDM2 PRKAR1A PRKAR1B PRKAR2A PRKCD PRKCI PRKD1 PRKD2 PRKD3 PRKDC PRKRA PRMT3 PROM2 PROSER2 PROX1 PRP4K PRPF31 PRPF38A PRPF38B PRPF40A PRPF40B PRR12 PRRC2A PRRC2B PRRC2C PSD3 PSD4 PSEN1 PSIP1 PSMA3 PSMD1 PTBP1 PTEN PTGES3 PTMA PTMS PTPN12 PTPN13 PTPN14 PTPN21 PTPN3 PUM2 PURB PUS1 PWP1 PWWP2A PXN QSER1 RAB11FIP1 RABEP1 RABGAP1 RABL6 RACGAP1 RAD9A RAF1 RAI1 RAI14 RALBP1 RALGAPA1 RALGAPA2 RALGAPB RALGPS2 RALY RANBP10 RANBP2 RANBP3 RAP1GAP RAP1GAP2 RAPH1 RASAL2 RB1 RBBP6 RBBP8NL RBL2 RBM10 RBM12 RBM12B RBM14 RBM15 RBM15B RBM17 RBM25 RBM34 RBM39 RBM5 RBMX RC3H2 RCC1 RCC2 RCOR3 RECQL5 REEP4 RELCH REM2 REPS1 RERE RETREG2 RETREG3 RFFL RFTN1 RFX7 RGL2 RGL3 RHBDF1 RIC8A RICTOR RIOK1 RIOK2 RIOK3 RMDN3 RNASEH1 RNF113A RNF139 RNF20 RNF4 RNPEP RNPS1 ROCK1 ROCK2 ROR1 RPL22L1 RPL34 RPL37 RPLP1 RPLP2 RPS28 RPS3A RPS6 RPS6KA1 RPS6KB1 RPS6KC1 RRAGC RRBP1 RREB1 RRP15 RRP8 RRP9 RSF1 RSL1D1 RSRC1 RSRC2 RTN4 RYBP SACK1E SACK1H SAFB SAFB2 SAMD4A SAMHD1 SAP30 SART3 SCAF1 SCAF11 SCAMP2 SCAP SCARF2 SCRIB SEC16A SEC61B SEC62 SECISBP2L SEMA4C SEMA4D SENP3 SENP6 SENP7 SEPTIN9 SETD1A SETD1B SETD2 SETD5 SETX SF1 SF3A1 SF3A3 SF3B1 SF3B2 SFMBT1 SFSWAP SGK3 SGTA SH3BP1 SH3BP5 SH3BP5L SH3PXD2A SHKBP1 SHROOM2 SHROOM3 SIDT2 SIPA1L1 SIPA1L3 SIRT1 SIRT2 SLAIN2 SLBP SLC12A2 SLC12A6 SLC25A46 SLC2A13 SLC34A2 SLC35A5 SLC38A1 SLC39A7 SLC3A1 SLC44A1 SLC4A4 SLC4A7 SLC9A1 SLC9A8 SLCO4C1 SLIRP SLK SLTM SMARCA2 SMARCA4 SMARCA5 SMARCAD1 SMARCC1 SMARCC2 SMC3 SMC4 SMCR8 SMG1 SMG6 SMIM1 SMN1 SNAP23 SNIP1 SNRNP200 SNRNP27 SNRNP70 SNTA1 SNTB1 SNTB2 SNW1 SNX24 SNX25 SNX29 SON SORBS1 SORBS2 SORT1 SOS1 SOWAHB SOX4 SOX6 SP1 SP100 SPAG9 SPATA18 SPCS2 SPDL1 SPEN SPG21 SPINDOC SPIRE1 SPTBN1 SQSTM1 SRCAP SREBF1 SRF SRP72 SRPK1 SRPK2 SRPRA SRRM1 SRRM2 SRRT SRSF1 SRSF10 SRSF11 SRSF12 SRSF2 SRSF3 SRSF4 SRSF5 SRSF6 SRSF7 SRSF8 SRSF9 SSB SSH3 SSR1 SSRP1 ST13 STAG1 STAG2 STARD10 STIM1 STIM2 STK10 STK11IP STK26 STK3 STK32C STMN1 STRIP1 STT3B STUB1 STX4 STX7 STXBP5 SUB1 SUDS3 SUMO1 SUN2 SUPT20H SUPT5H SUPT6H SUV39H2 SVIL SYMPK SYNGR2 SYNJ1 SYTL3 TAB3 TACC2 TAF6 TAGLN2 TANC2 TASOR TBC1D10A TBC1D10B TBC1D2 TBC1D30 TBC1D4 TBC1D5 TBC1D9B TCEA1 TCEAL3 TCF20 TCF7L2 TCOF1 TEAD3 TERF1 TESK1 TEX2 TFPT THOC5 THRAP3 THUMPD1 TJP1 TJP2 TJP3 TLE2 TLE3 TLK2 TMEM154 TMEM163 TMEM181 TMEM184C TMEM45B TMEM63B TMEM94 TMPO TMPRSS13 TMX1 TNFRSF19 TNIK TNK1 TNRC18 TNS1 TOE1 TOM1L1 TOMM20 TOP2A TOP2B TOR1AIP1 TOX4 TP53BP1 TP53I13 TPI1 TPR TRA2A TRA2B TRAFD1 TRIM2 TRIM24 TRIM28 TRIP10 TRIP12 TRMT10C TRPC6 TSC2 TSC22D3 TSSC4 TTC14 TTC7B TTF1 TTYH3 TUT4 TXNDC9 U2AF2 U2SURP UBA1 UBAP2L UBE2E2 UBE2E3 UBE2O UBE2V1 UBE4B UBN1 UBR4 UBR5 UIMC1 UNC13B UNC93B1 UNK UPF1 USP10 USP20 USP24 USP34 USP36 USP39 USP42 USP47 USP6 USP6NL UTP14A UTP18 UTP20 UTP3 UVSSA VAMP3 VANGL1 VAPA VCL VCP VIM VIPAS39 VIRMA VPS13B VPS13D VPS50 VPS51 WAC WAPL WASHC2C WASL WDR33 WDR37 WDR44 WDR55 WDR75 WIZ WNK1 WRAP53 WRNIP1 WTAP WWC3 WWTR1 XPC XPR1 XRCC1 XRN2 YAP1 YBX1 YBX3 YTHDC1 ZBTB1 ZBTB21 ZBTB22 ZBTB37 ZBTB40 ZBTB44 ZBTB48 ZBTB7A ZC3H11A ZC3H13 ZC3H18 ZC3H4 ZC3HAV1 ZC3HC1 ZCCHC8 ZCRB1 ZDHHC5 ZFC3H1 ZFYVE19 ZGPAT ZHX1 ZMYM4 ZMYND8 ZNF106 ZNF174 ZNF185 ZNF318 ZNF362 ZNF446 ZNF608 ZNF609 ZNF638 ZNF687 ZNF768 ZNF784 ZNF800 ZRANB2 ZSWIM8 ZZEF1
Column: mmc2.xlsx-Phospho_1-3-6hr-Unnamed_27
Caption: viral replication (Figure 1B; STAR Methods). In total, we quantified 8,471 proteins (Figure 1C; **Table S1**)  Table S1. Proteomic and Phosphoproteomic Data, Related to Figures 1, 2, 3 and 4Proteomic data and phosphoproteomic data used for analysis, Kinase enrichment analysis based on phosphoproteomic data and RNA-seq data used for analysis.Prot_1-3-6 Hour: Proteomics abundance data and protein annotation at 1, 3, and 6 h. Normalized data extracted from MaxQuant proteinGroups.txt file, with feature annotation, and differential analysis statistics.Phospho_1-3-6 Hour: Phosphoproteomic abundance data and protein annotation at 1, 3, and 6 h. Normalized data extracted from MaxQuant PhosphoSites file, with feature annotation, and differential analysis statistics.Proteomics _24 Hour: Proteomics abundance data and protein annotation at 24 h. Normalized data extracted from MaxQuant proteinGroups.txt file, with feature annotation, and differential analysis statistics.Phospho_24 Hour: Phosphoproteomic abundance data and protein annotation at 24 h. Phosphoproteomic abundance data and protein annotation at 1, 3, and 6 h. Normalized data extracted from the MaxQuant PhosphoSites file, with feature annotation and differential statistics.In vitro kinase assay: Phosphoproteomic data corresponding to in vitro kinase assays performed using GSK3 and CNSK2 as kinases and SARS-CoV-2 Nucleoprotein (N) as substrate. Phosphosites on N, upon incubation with either kinase are annotated.KSEA: Kinase Substrate Enrichment Analysis using KSEAapp R package based on phosphoproteomic data at 1, 3, 6, and 24 h. Top hits filtered and showing relevant Kinase statistics based on motif matching in databases.KEA2: Kinase Enrichment Analysis 2 (https://www.maayanlab.net/KEA2/) based on phosphoproteomic data at 1, 3, 6, and 24 h.RNA-seq: RNA-seq data at 24 h for infected and mock iAT2s)

Genes (20): ATM ATR CDK1 CDK2 CSNK1A1 CSNK2A1 CSNK2B DYRK1A DYRK2 GSK3A GSK3B MAPK1 MAPK11 MAPK3 PDK3 PDK4 PRKCB PRKD1 PRKDC SRPK1
Column: mmc2.xlsx-KSEA-1_hour

Genes (18): CLK2 CSNK2A1 GSK3A GSK3B MAPKAPK2 PAK1 PIM1 PLK1 PRKCA PRKCD PRKD1 PRKG1 RPS6KB1 RPS6KB2 SGK1 SRPK1 VRK1 VRK2
Column: mmc2.xlsx-KSEA-3_hour

Genes (13): CDK2 CSNK1A1 CSNK2A1 CSNK2B MAPK11 NUAK1 PRKACG PRKD1 RPS6KA1 RPS6KB2 SRPK1 VRK1 VRK2
Column: mmc2.xlsx-KSEA-6_hour

Genes (26): AURKA AURKB CAMK1 CAMK1G CAMK2G CDK1 CDK2 CDK5 CSNK1E DYRK1B ERBB2 MAP2K1 MAPK1 MTOR PKMYT1 PNCK PRKAA1 PRKACA PRKCD PRKD1 PRKDC PRKG1 ROCK2 RPS6KB2 SRC WEE1
Column: mmc2.xlsx-KSEA-24_hour

Genes (28): AKT1 BCKDK CDK1 CDK12 CDK2 CHEK2 CSNK1A1 CSNK1E CSNK2A1 CSNK2A2 EEF2K GSK3B MAP2K1 MAPK1 MAPK10 MAPK14 MAPK8 MAPK9 PAK2 PAK4 PLK1 PRKACB PRKD1 PRKDC RPS6KA3 RPS6KB2 SGK1 SGK3
Column: mmc2.xlsx-KEA2-1_Hour_Up

Genes (26): AKT1 BCKDK CDK1 CDK12 CDK2 CHEK2 CSNK1A1 CSNK1D CSNK1E CSNK2A1 CSNK2A2 EEF2K GSK3B MAP2K1 MAPK1 MAPK10 MAPK14 MAPK8 MAPK9 MTOR PRKACB PRKD1 PRKDC RPS6KA3 RPS6KB2 SGK1
Column: mmc2.xlsx-KEA2-3_Hour_Up

Genes (28): AKT1 BCKDK CDK1 CDK12 CDK2 CHEK2 CSNK1A1 CSNK1E CSNK2A1 CSNK2A2 EEF2K GSK3B MAP2K1 MAPK1 MAPK10 MAPK14 MAPK8 MAPK9 MTOR PDPK1 PRKACB PRKCB PRKD1 PRKDC RPS6KA3 RPS6KB2 SGK1 SGK3
Column: mmc2.xlsx-KEA2-6_Hour_Up

Genes (35): AKT1 CAMK1 CAMK2D CAMK2G CDK2 CSNK1A1 CSNK1D CSNK1E CSNK1G1 CSNK1G2 CSNK1G3 DYRK1A DYRK1B IGF1R ILK LYN MAP2K1 MAP3K8 MAPK10 MAPK13 MAPK3 MAPK9 PAK1 PAK2 PRKAA1 PRKAA2 PRKCB PRKCD PRKG1 ROCK1 RPS6KA3 RPS6KB1 RPS6KB2 UHMK1 WEE1
Column: mmc2.xlsx-KEA2-24_Hour_Up

Genes (1314): AACS AASS ABCB8 ABCC1 ABCC5 ABCC6 ABCD1 ABCD4 ABHD11 ABHD17A ABHD3 ABI1 ABTB2 ACAA1 ACACA ACADS ACAP3 ACIN1 ACOT9 ACOX1 ACSL3 ACVR1B ACVR2A ADAM8 ADAMTS9 ADD3 ADGRG6 ADNP AFDN AFG2B AFMID AFTPH AGFG2 AGPAT5 AGTPBP1 AIRIM AKAP17A AKAP8L AKR1A1 AKR1B1 ALKBH1 ALKBH6 ALOX15B ALS2CL AMDHD2 AMH AMT ANAPC1 ANAPC2 ANKHD1 ANKLE2 ANKRD29 ANLN ANO9 ANTKMT ANXA2 AP1AR AP1G1 AP3D1 AP5M1 AP5Z1 APAF1 APBB3 APRT AREL1 ARFGAP2 ARFGAP3 ARFRP1 ARGLU1 ARHGAP1 ARHGAP12 ARHGAP27 ARHGEF7 ARID4A ARID4B ARL16 ARMC6 ARMCX2 ARNT ARRDC3 ARVCF AS3MT ASAP2 ASB1 ASCC3 ASGR1 ASL ASXL1 ATAD2 ATAD3B ATAT1 ATF2 ATG16L1 ATG2A ATG3 ATOH8 ATOSA ATP11A ATP13A3 ATP6V0D1 ATP8A1 ATP8B1 ATP8B2 ATR ATRX ATXN2 AURKAIP1 AVIL AVL9 AZIN1 B3GALNT2 BACC1 BACE2 BAIAP2 BANP BAZ1A BAZ2B BBS2 BCDIN3D BCL2L12 BDP1 BFSP1 BIN1 BKGD BLTP1 BLTP3A BMF BNIP2 BNIPL BPHL BPNT2 BPTF BRD4 BRD8 BSCL2 BSG BTAF1 BTBD1 BTBD16 BTN2A2 BTRC BYSL BZW2 C12orf57 C1orf35 C21orf91 C2CD2L CABLES1 CACFD1 CACHD1 CALCA CALML4 CAMK1 CAMKK2 CANT1 CAPN3 CAPRIN2 CAPZA2 CARM1 CARS2 CBFA2T2 CBLB CBX4 CCDC14 CCDC82 CCN2 CCNB2 CCNC CCNE1 CCNL1 CCNL2 CCNP CCNT2 CD46 CD47 CDC14A CDC20 CDC45 CDC7 CDK10 CDK17 CDK5RAP2 CDKAL1 CDKN2AIP CELF2 CELSR2 CELSR3 CENPK CENPU CENPX CEP152 CEP162 CEP192 CEP350 CEP43 CEP72 CEP97 CERT1 CGGBP1 CHCHD7 CHD1 CHD2 CHD3 CHEK2 CHFR CHKA CHKB CHRNB1 CHSY1 CIC CKAP5 CKLF CLASRP CLCN4 CLCN5 CLCN6 CLIP4 CLK1 CLK3 CLK4 CLN8 CLTCL1 CLU CMC2 CMIP CNNM4 CNOT4 COASY COL27A1 COL7A1 COMMD4 COMMD5 COMTD1 COPS7A COQ3 CPEB4 CPT1B CRAMP1 CREB1 CREB3L1 CREBBP CRELD1 CRELD2 CREM CRISPLD2 CRTC2 CRYM CSNK1D CTC1 CTNNAL1 CUEDC1 CUX1 CWF19L1 CXCL2 CYB5D2 CYC1 CYP20A1 CYP2D6 CYP2R1 CYP4B1 CYTH1 DAAM1 DAGLB DALRD3 DAPK3 DCAF6 DCAF8 DCXR DDIT3 DDX39A DDX39B DDX3Y DDX5 DEDD2 DENND3 DENND5A DENND6B DGKA DHPS DHRS1 DHRS7 DHTKD1 DHX57 DHX9 DICER1 DIS3 DLGAP4 DMAC2 DMAC2L DMKN DMPK DMTF1 DNA2 DNAJA4 DNAJB6 DNAJC2 DNAJC24 DNM1L DOCK4 DPM2 DST DTNBP1 DTX3 DUOXA1 DUSP22 DVL3 DYNC2LI1 DYRK4 DZIP1L EAPP ECHDC2 EDF1 EEA1 EEF1D EFCAB14 EFHD2 EGF EHBP1L1 EHMT2 EIF2S3 EIF4A2 EIF4B EIF4ENIF1 EIF4G1 ELF3 ELMO3 EMC9 EML3 EMSY ENAH ENKD1 ENO3 EP400 EPB41 EPB41L3 EPG5 EPHA2 EPHA4 EPHA7 EPHB3 EPS8 EPS8L2 ERCC2 ERCC4 ERCC6 ERCC6L2 ERGIC2 ERN1 ESYT2 ESYT3 ETV1 EVA1A EXOC1 EXOC7 EXT1 EXTL2 EZH1 EZH2 FAAH FAAH2 FAF1 FAH FAM117A FAM13A FAM13B FAM149B1 FAM184A FAM185A FAM229A FASTKD4 FBN3 FBRS FBXL6 FBXO10 FBXO27 FBXO38 FBXW7 FBXW8 FBXW9 FCHO2 FDPS FERMT2 FERMT3 FERRY3 FGD3 FGFR1OP2 FGFR2 FIS1 FKBP10 FLCN FMR1 FN1 FNBP4 FNDC3B FNIP1 FNIP2 FOXP1 FRYL FTH1 FUCA1 FUZ FXYD3 FYN FYRD1 GAA GABPB1 GADD45A GADD45G GALNS GAS6 GATA6 GATD3 GBE1 GBF1 GCAT GCDH GCLC GDPD3 GEM GFUS GGA1 GGA3 GGNBP2 GGT1 GGT5 GINS3 GK5 GLA GLCE GLS GLUL GOLGA1 GOLGA4 GOLGB1 GON4L GON7 GPAA1 GPBP1 GPN3 GPNMB GPR143 GRB10 GRB7 GRHL3 GRK3 GSAP GSDMD GSKIP GSTA4 GSTK1 GSTM3 GSTT2B GSTZ1 GTF2E1 GTF2H3 GTF2I GTF2IRD1 GUK1 H2AC6 H3C6 HACD1 HACL1 HAX1 HBP1 HDAC5 HDAC7 HEATR5A HEMK1 HIF1A HIPK3 HLA-A HLA-B HLA-G HMGN3 HMMR HNRNPD HNRNPDL HNRNPH1 HNRNPH3 HNRNPLL HOOK3 HORMAD2 HP1BP3 HPS1 HPS5 HSD17B14 HSD17B8 HSF4 HSPH1 HUWE1 HYCC1 IARS1 ICA1 ICAM4 ICAM5 ID4 IFNLR1 IFRD1 IFT140 IFT43 IGF2BP2 IKBKB IL17RC IL17RE ILF3 IMPA1 ING3 INO80E INPP5J INPPL1 INSIG1 INTS2 INTS6L IP6K1 IP6K2 IPO8 IQCB1 IQCE IRF1 IRF3 IRF9 IRS2 ISOC2 ISYNA1 ITGB4 ITIH4 ITPR1 IVNS1ABP IZUMO4 JAG1 JARID2 KANSL1L KANSL2 KAT5 KAT6A KATNBL1 KCNK5 KDM4B KDM4C KDM5D KDSR KHDRBS3 KIAA0232 KIAA1217 KIF13A KIF20A KIF20B KIFC2 KLC4 KLF10 KLHL24 KLHL36 KLHL42 KMT2B KMT2C KMT5A KNTC1 KRABD5 KRIT1 KRTCAP3 L3MBTL1 LAMA2 LARGE1 LARGE2 LCOR LGALS8 LIMCH1 LIN52 LINS1 LIPE LLGL2 LMBRD2 LMO7 LMTK2 LONRF3 LPAR1 LPCAT2 LPIN2 LRCH3 LRRC23 LRRC37B LRRFIP2 LTAP1 LTBP3 LTC4S LUC7L LUC7L2 LUC7L3 MACC1 MACF1 MAN1A1 MAN2C1 MANBA MAP2 MAP2K3 MAP3K13 MAP3K6 MAP4K2 MAP4K3 MAP7 MAP7D1 MAPDA MAPK14 MAPKAP1 MAPKBP1 MARK2 MARK3 MAT2A MATCAP1 MBD1 MBOAT7 MBTD1 MCCC1 MCF2L MCM2 MCM4 MCM8 MCRIP1 MCRIP2 MCU MDM2 MECOM MED13 MEF2A MEF2D MEGF8 MEIS2 METTL26 METTL4 MFSD12 MGRN1 MIB1 MIDEAS MIER1 MIER3 MIGA2 MIIP MIS18BP1 MKI67 MKLN1 MKNK2 MLST8 MOK MORF4L2 MORN1 MPDU1 MPG MPP3 MROH1 MROH6 MRPL52 MST1R MTA1 MTG1 MTHFD2L MTMR14 MTMR4 MTOR MTR MUTYH MXD3 MYEF2 MYG1 MYL5 MYO5B MYO6 MYO9B MYOF MYRFL NAB2 NADK NAGLU NAIP NAPRT NAT10 NBEAL1 NBEAL2 NBPF9 NCOA1 NCSTN NDST2 NDUFAF6 NDUFAF7 NDUFB10 NDUFV1 NDUFV3 NEBL NECTIN4 NEDD1 NEDD4L NEIL1 NEK11 NEK3 NEK8 NELFCD NETO2 NEURL4 NFAT5 NFATC3 NFKB1 NFKB2 NFKBIB NFKBIE NFKBIZ NFX1 NGLY1 NID1 NKTR NMD3 NOL4L NOL8 NOP2 NOSIP NOTCH1 NOXA1 NPC1 NPEPPS NPFFR2 NPIPB13 NPLOC4 NPM3 NPR2 NPRL2 NQO2 NR1D2 NR1H3 NR2C1 NR4A2 NRP1 NSD1 NT5C2 NTHL1 NUDT22 NUFIP2 NUMB NUP98 NXF1 OARD1 OBSCN OGFOD3 OPLAH OS9 OSBPL1A OSBPL7 OSGEPL1 OTUB1 OVGP1 OXA1L OXLD1 PABPC4 PAF1 PAFAH2 PAG1 PAM16 PAN2 PAN3 PAOX PAPOLG PAQR6 PARD3 PARP12 PARP6 PARP8 PARP9 PATZ1 PAXX PBRM1 PBX3 PCNT PCNX1 PCOLCE PDE4C PDE4DIP PDGFA PDPK1 PER1 PER2 PEX6 PFDN5 PFKFB2 PFKFB3 PGAP2 PHAF1 PHF1 PHF12 PHF20L1 PHF21A PHIP PHKA2 PHKG2 PHOSPHO2 PHYH PHYHD1 PHYKPL PIDD1 PIEZO1 PIGC PIGQ PIH1D1 PIK3C2A PITHD1 PITPNA PITPNM2 PITRM1 PKN2 PKP4 PLA2G6 PLAAT5 PLAG1 PLAGL1 PLCXD1 PLEKHG3 PLPPR2 PMAIP1 PMM1 PMS2 PNISR PNPLA2 POGK POGZ POLD3 POLG POLG2 POLK PON3 POR PORCN PPFIA1 PPFIBP1 PPIF PPIL2 PPL PPOX PPP1R10 PPP1R13B PPP1R37 PPP2R2A PPP3CC PPP4C PPP4R2 PPP4R3B PPP6R2 PPP6R3 PPRC1 PPWD1 PRDM11 PRDM4 PRIMPOL PRKAA1 PRKAB1 PRKD2 PRODH PROM2 PRPF38B PRPF39 PRR14 PRRC2B PRRC2C PSD4 PSMB10 PSMB5 PSMD5 PSMD9 PSPC1 PTBP1 PTBP2 PTH1R PTPN13 PTPN21 PTPRM PTPRN2 PTPRU PUM1 PUM2 PUS1 PXN PYCR1 PYGL PYROXD2 QDPR QPCTL QTRT1 QTRT2 R3HCC1L R3HDM2 R3HDM4 RAB10 RAB17 RABGAP1 RAD51AP1 RALGAPB RALGPS1 RANGRF RAPGEF6 RASA2 RASA4B RASAL2 RBBP6 RBCK1 RBM10 RBM25 RBM27 RBM5 RCC1 RCCD1 RCN3 RCOR3 RDH10 REC8 RECQL4 RECQL5 RELB RENBP RFC1 RFNG RFX1 RFXANK RGCC RGL2 RGL3 RIC8B RIF1 RIOK3 RIPK1 RIPK2 RIPOR2 RLIM RNASEH2C RNF10 RNF111 RNF123 RNF19A RP1 RPAP1 RPAP2 RPL10A RPL22L1 RPL36A RPLP1 RPP25L RPS15A RPS6 RPTOR RRAGB RRBP1 RRN3 RRP12 RRP8 RSKR RSRC2 RSRP1 RTEL1 RTKN RUFY3 RWDD2B S100A16 S100A6 SAP130 SAP30BP SAT2 SCAF1 SCAF4 SDHAF4 SEC16A SEC31A SELENOH SELENOI SEMA4A SEMA4D SENP1 SENP6 SEPTIN6 SETD2 SETD5 SETDB1 SF3B3 SFSWAP SFXN2 SGCE SGK1 SGSM3 SHOC2 SIK2 SIK3 SIPA1 SIPA1L1 SIRT1 SIRT7 SIVA1 SIX4 SLBP SLC10A3 SLC12A8 SLC16A1 SLC16A12 SLC16A4 SLC20A1 SLC22A17 SLC25A16 SLC25A19 SLC25A32 SLC26A6 SLC26A9 SLC27A3 SLC29A2 SLC2A11 SLC33A2 SLC37A4 SLC38A7 SLC39A14 SLC44A3 SLC49A3 SLC6A14 SLC71A2 SLC75A1 SLC7A2 SLC7A6OS SLC9A1 SLC9D1 SLIT2 SLK SLMAP SMAD5 SMAD7 SMARCA1 SMG1 SMTN SNAPIN SNED1 SNX13 SNX14 SNX16 SNX22 SNX5 SORBS1 SPAG9 SPATA20 SPATA24 SPG21 SPIDR SPINK5 SPIRE1 SPMIP8 SPOPL SPTLC2 SQSTM1 SRCAP SRD5A1 SRRT SRSF10 SRSF5 SRSF7 SSBP4 SSH2 SSH3 SSNA1 STAG3 STAP2 STARD13 STAT2 STAT6 STK26 STK32C STRADA STRIP1 STRIP2 STRN STX10 SUGP2 SUN1 SUPV3L1 SYCE1L SYNE1 SYNRG SYTL1 TAB3 TACC1 TACC3 TAF1C TALDO1 TANC1 TANC2 TAOK1 TAPBP TAPT1 TARBP2 TARS3 TASOR2 TBC1D12 TBC1D15 TBC1D23 TBC1D3I TBC1D8 TBCE TBCK TBK1 TCAP TCF7L2 TCTN1 TDRD7 TEC TEFM TEP1 TESK1 TEX10 TFAP4 TGDS TGFBRAP1 THADA THBS1 THBS3 THOC2 THOC6 THRAP3 THSD7A THUMPD2 TIA1 TIAL1 TJP1 TKFC TLE4 TLN1 TM9SF4 TMBIM6 TMC4 TMCC1 TMCO6 TMEM11 TMEM116 TMEM131 TMEM131L TMEM150A TMEM177 TMEM187 TMEM260 TMEM263 TMOD4 TNFRSF19 TOB1 TOMM34 TOP2A TOR1AIP2 TP53BP1 TPM3 TPP1 TPP2 TPRA1 TRA2A TRA2B TRAF3 TRAPPC10 TRAPPC14 TRAPPC8 TRERF1 TRIM14 TRIM24 TRIM28 TRIM36 TRIM65 TRIP12 TRIT1 TRMT1 TRMT10B TRMT2B TRNAU1AP TRPM4 TSC22D2 TSEN34 TSEN54 TSPAN1 TSPAN17 TSPAN31 TSPAN5 TSPYL2 TSTD1 TTC12 TTC14 TTC19 TTC31 TTC7A TTLL3 TUBB4B TUBG2 TUBGCP5 TUFT1 TULP3 TULP4 TUT1 TUT7 TXK TXNL4B TYMP U2SURP UAP1 UAP1L1 UBAP2 UBAP2L UBE2C UBE4A UBN1 UBN2 UBR1 UBR2 UBR3 UBR4 UBXN11 UFM1 UGGT1 UGT8 UIMC1 ULK1 ULK2 UNK UPF1 UPP1 UQCC5 URI1 UROD USF2 USP15 USP16 USP21 USP32 USP39 USP43 USP53 USP9X UST UTP23 UTP4 UTY UVSSA UXS1 VARS2 VEGFA VILL VPS11 VPS13C VPS13D VPS28 VPS36 VPS45 WAC WARS1 WBP1 WDR18 WDR19 WDR27 WDR37 WDR47 WDR62 WDR74 WDR90 WEE1 WHR1 WHRN WNK1 XPA XRN2 YIF1A YIPF1 YJEFN3 YTHDC1 YTHDF3 ZBTB10 ZBTB17 ZBTB24 ZBTB35 ZBTB48 ZC3H12A ZCCHC14 ZDHHC8 ZFAND3 ZFAND5 ZFY ZFYVE19 ZFYVE21 ZHX1 ZHX3 ZMIZ1 ZMYM1 ZNF10 ZNF124 ZNF195 ZNF24 ZNF263 ZNF274 ZNF335 ZNF34 ZNF345 ZNF410 ZNF445 ZNF451 ZNF461 ZNF462 ZNF511 ZNF561 ZNF598 ZNF608 ZNF611 ZNF638 ZNF654 ZNF75A ZNF778 ZNF839 ZNF888 ZRANB1 ZRANB2 ZSCAN25 ZSWIM6 ZSWIM8 ZUP1 ZXDC ZZZ3
Column: mmc2.xlsx-Splicing-Splicing

Genes (26): AFP ANK2 CBFB CLDN6 CPS1 FHOD1 GCNT3 IGFBP4 ITGA5 KARS1 LATS1 LUM MMP24OS NDUFA12 NMT1 PLD3 PODXL POFUT2 RAB3IP RAP1GDS1 RRM1 SNTB2 TNFAIP2 UBE2T UHRF1 UTP4
Column: mmc3.xlsx-Gene_Overlap_Across_Studies-Unnamed_1
Caption: induction, activation of NF-κB, and C-type lectin receptors (e.g., ITCH, ATF2, IKBKB) (Figure 2B; **Table S2**)  Table S2. Functional Gene Set Enrichment and Drug/Compound Inhibitor Details, Related to Figures 5 and 6Pathway enrichment results and analysis, and drug-based analysis. Cluster Enrichments: Enrichr-based Reactome pathway enrichments for the clusters of proteomic and phosphoproteomic data in Figures 2 and 4. Clusters based on log2 fold change between mock and infected conditions and all genes within cluster queried using Enrichr tool. Relevant pathways and statistics shown.iAT2 Enrichments: GSEA-based enrichment results for all time points between infected and mock controls for the iAT2s (Figure 4). GSEA performed using fgsea R package and in-house scripts. Significance, NES, and enriched genes shown for each significant pathway. Pathways filtered for significance (FDR<0.1).Caco Enrichments, Vero Enrichments, A549 Enrichments: GSEA-based enrichment results for all time points between infected and mock controls for the Caco-2, VeroE6, and A549 cell studies available from public data (Figure 4). GSEA performed using fgsea R package and in-house scripts. Significance, NES, and enriched genes shown for each significant pathway. Pathways filtered for significance (FDR<0.1).Gene Overlap Studies: Overlap analysis of all genes and differential genes (FDR<0.05 & |log2 fold change|>0.25) across the four cell line studies.iAT2 Unique Genes Enrichment: Enrichr-based Reactome pathway enrichment for genes differential (FDR<0.05 & |log2 fold change|>0.25) in iAT2s only.Common Infection Pathways: Pathways that were significantly enriched (FDR < 0.1) in all studies based on GSEA analysis between infected and mock controls using common gene set database.iAT2 Specific Infection Pathways: Enriched pathways ranked by difference between minimum time point FDR of iAT2 enrichments and the minimum FDR for other studies. A negative number indicates pathways that are most different.Drug Table: Based on our prediction of drug targets in Figure 5 in the main paper, we annotated confirmed 22 genes as successful targets with their corresponding drugs. We also added drugs that targeted the underlying genes but proved ineffective in hampering SARS-CoV-2.Candidate Drugs: Candidate drugs that target differential proteins across time points in our dataset.Curated Viral Suppressors: Curated drugs from the literature that were shown to inhibit viral infection (Bouhaddou et al., 2020; Stukalov et al., 2020).Curated Unsuccessful Drugs: Curated drugs from the literature that were shown to be unsuccessful in inhibiting viral infection (Bouhaddou et al., 2020; Stukalov et al., 2020

Genes (29): AKR1B1 ALB AP1M1 CD55 CLNS1A COLGALT1 CPNE2 DNAJB1 DUT ELOB EPB41L4B FKBP4 GOSR2 HSP90B1 IGFBP4 LIMD2 LUM MRPL58 PICALM POLR2I PPME1 PPP1R12A PRSS21 SLC16A3 TIMM10B TMBIM6 UBE2E3 WRN ZRANB2
Column: mmc3.xlsx-Gene_Overlap_Across_Studies-Unnamed_2

Genes (30): CADM1 CCDC22 CFDP1 CISD2 COQ10A CTCF DPYSL4 EPPK1 GALNT2 H2BC21 HSPB1 ITGA5 KRT14 LIG4 LLPH MOB1B NDUFC2-KCTD14 POLR1B POLR2I PRORP PZP RGS10 SCP2 SEC24B TACC3 TARS1 TMEM109 TMEM164 TMEM41B WRN
Column: mmc3.xlsx-Gene_Overlap_Across_Studies-Unnamed_3

Genes (30): ANXA5 BDH2 BORCS7 COQ10A DCDC1 FLNA GC GINS3 GLG1 GOT2 HNRNPL HTRA1 ITGB3 KRT2 LPCAT1 MAN2C1 MGAT4B MRPS24 NOB1 PFDN4 PLBD2 PODXL PSAT1 SCD SEC22B SHCBP1 SLC3A2 SLC4A4 TRIM47 UBE2E3
Column: mmc3.xlsx-Gene_Overlap_Across_Studies-Unnamed_4

Genes (29): ACE ANXA1 ATP5F1B BORCS7 BUB3 CCN1 CHD7 CNBP EEA1 FOLR1 GOPC ITGA3 KPNA2 KRT1 KRT5 KYNU LOC102724159 MDH2 MOB4 PDZD8 PRMT7 RBMS2 RECQL5 SIGMAR1 SLC4A4 SLC7A5 SOX11 TNFAIP2 ZNF646
Column: mmc3.xlsx-Gene_Overlap_Across_Studies-Unnamed_5

Genes (29): APOL2 ARF3 BLVRB CAPG CLDN6 COQ9 DBN1 ESPN GOT1L1 GRB2 GSTM1 GSTM3 HABP2 KRT7 LIMD2 MAT1A MT2A PDF PGD PLEC PRKAR1A RAB3GAP1 RANGAP1 SAP30BP TANGO6 TFF3 TRUB1 UNC13D VCL
Column: mmc3.xlsx-Gene_Overlap_Across_Studies-Unnamed_6

Genes (30): ABCA3 AFP APOH ATRX C1orf87 CBFB CD59 CDC42EP4 CIAPIN1 CPSF2 DDT EIF3CL HMGN5 JMJD6 NCS1 PRSS21 PSIP1 PYM1 PZP RBP4 RETREG3 RIN2 SECISBP2 SFXN2 STIM1 TAF10 TANGO6 TRIP13 ZNF587 ZNF646
Column: mmc3.xlsx-Gene_Overlap_Across_Studies-Unnamed_7

Genes (30): ALB APLP2 APOH ASRGL1 ATXN10 BCKDK CA9 CAV1 EIF5A EPN3 ERVK3-1 FKBP5 GNS H1-1 HAUS5 KRT14 MT-ND4 MXRA7 NDUFA10 PDLIM5 PINX1 PLD3 RCN1 RNF167 SERPINB9 SNU13 TAPBPL TSG101 TSPAN31 USP36
Column: mmc3.xlsx-Gene_Overlap_Across_Studies-Unnamed_8

Genes (29): AFM BUB1B CAPNS1 COXFA4L3 DDX19A EHD2 FKBP10 GALK1 GBA3 HABP2 HBE1 ITPKA MAP7 MEMO1 MIF MKI67 MYADM OXCT1 PDE4D PHYHIPL SEC24D SMG8 TFF3 THBS1 TOMM70 TRAF6 TRIM27 VCP ZNF141
Column: mmc3.xlsx-Gene_Overlap_Across_Studies-Unnamed_9

Genes (29): AKAP7 AKR1C3 ATIC BICC1 CAD CDK2 CIP2A CLP1 CLU DCHS1 ELP4 HNF1B LGALS4 LPL MACROD1 MAP4 MIA2 NCOA4 NSF PPP4R3B PTPN12 RAB11A RPL27A RPS6KA4 SMG7 STBD1 TAF10 TLN1 ZNF587
Column: mmc3.xlsx-Gene_Overlap_Across_Studies-Unnamed_10

Genes (29): AARS1 AK3 ATP2B1 CA9 CORO1A COX15 COXFA4L2 ENO2 EPHX1 GUK1 HAVCR1 HNRNPDL KANSL2 KIF22 LRRC59 NCBP1 NPEPL1 RAB5B RPS12 SERPINB5 TEAD1 TIMM8A TIPIN TMEM41A TPP1 TRIR VIM VPS39 VTN
Column: mmc3.xlsx-Gene_Overlap_Across_Studies-Unnamed_11

Genes (29): ALKBH4 BZW1 CCT6B CD44 CFAP20 DCDC1 FBLN1 GNB2 ITGB1 KDM1B KIF20B KNSTRN KRT17 KRT8 LAGE3 LLPH MAVS OAT PDIA3 PHLDB2 PRXL2A PSMC4 QNG1 S100A4 SEPTIN11 SERPINA1 SERPINA7 SUPT16H ZNF141
Column: mmc3.xlsx-Gene_Overlap_Across_Studies-Unnamed_12

Genes (29): APOB ARHGAP12 CALM2 CIAO2B CIZ1 CKAP5 CSRP1 EMG1 FBL G3BP2 GDA HAUS5 HMOX1 LRP1 MSN MTRR NANS NCOA4 NRP1 PLAA RHBDD3 RNF128 SLC4A2 TIMM29 TMEM258 TMEM33 TMOD2 TMX3 UBA52
Column: mmc3.xlsx-Gene_Overlap_Across_Studies-Unnamed_13

Genes (29): ABCB1 ADAM17 AKT3 ATP5PD COX17 COXFA4L2 DOCK10 ELP4 FKBP8 G6PD GCLM HSD3B7 KATNIP KYNU L1CAM MAPRE3 MCMBP MRPL58 NES PCNP PIR PRKDC RNF40 SUN2 TAGLN2 TKT TMBIM6 TMTC3 WASL
Column: mmc3.xlsx-Gene_Overlap_Across_Studies-Unnamed_14

Genes (27): ACP1 AKAP12 ALKBH4 AP4M1 ATP1B3 B3GNT7 CAPRIN1 CDH17 CDK4 DGKA GPC1 JPT1 LARP7 LOC102724594 MAP1B MARS1 MT-CO2 MYOF POLR2K PSMB9 RAB34 SNCG SOX11 TEAD1 TGFBI UBE2O ZNF776
Column: mmc3.xlsx-Gene_Overlap_Across_Studies-Unnamed_15

Genes (27): ACLY BOLA2 CKAP4 CNN2 COX16 CTTNBP2NL DHRS3 FAM3A FLNC H2BC12 H3-3A HK1 HMGB3 INPP4B LIMCH1 NPTX1 NSMCE3 PIK3C2A PPP1CA RACK1 RHBDD3 RIN2 RPL18A RSF1 SARNP SMOC1 UPF1
Column: mmc3.xlsx-Gene_Overlap_Across_Studies-Unnamed_16

Genes (25): ABCF2 ANKRD44 CCNA2 CLNS1A DCTN5 DDX21 ELOVL5 FBLN1 GC HEXIM2 HNMT HSD3B7 KRT7 MALSU1 MIS12 MRC2 MT1F NFIC NOMO3 PDHX RBX1 RPS8 SCAF4 SPCS3 SUB1
Column: mmc3.xlsx-Gene_Overlap_Across_Studies-Unnamed_17

Genes (26): APOA1 CCDC124 CDK18 CMTM4 EHBP1L1 EPB41L4B F5 GATAD2A GPATCH4 H1-1 HBA1 KANSL2 NAA50 NOMO1 PKLR POGLUT1 POLR2C PRMT6 PSMD7 RIN1 SEPTIN9 SRRT SUPT5H TSEN15 UBA52 ZNF280C
Column: mmc3.xlsx-Gene_Overlap_Across_Studies-Unnamed_18

Genes (26): CCDC137 CD59 CNOT11 COL1A1 CPSF3 CYB5R3 DHCR24 EIF2AK4 EIF3E GSN GTPBP1 HMGCLL1 ITPKA LOC102724159 LRP1 MTHFD1L MYL12B PALLD PROCR PUM2 PUM3 RPS16 SLC6A6 UGT8 ZNF319 ZNF776
Column: mmc3.xlsx-Gene_Overlap_Across_Studies-Unnamed_19

Paper: PMC7674017 (part 1 of 6)
